Paper: PMC12044742
Gene lists read by software from the paper's tables and supplementary files (Rummagene). Names were converted to human gene symbols, whatever the organism studied; row order is not kept.

Column: 13045_2025_Article_1704.nxml-Table_1-Target
Genes (9): CD19 CD22 CD33 EGFR ERBB2 TACSTD2 TF TNFRSF17 TNFRSF8

Column: 13045_2025_Article_1704.nxml-Table_2-Target
Genes (10): CD276 CDH6 CEACAM5 EGFR ERBB2 ERBB3 ITGB6 MET ROR1 TACSTD2
